Paper: PMC9758951
Source: Rummagene, which extracts columns of genes from supplementary tables. Genes are given as human symbols even where the study used another organism, and not in the table's order.

Column: 12931_2022_2280_MOESM1_ESM.docx-0-Surface_marker
Caption: surface markers known to be expressed on neutrophils during steady-state or pathology (Additional file **1**)  Additional file 1: Table S1. Surface markers on neutrophils investigated in this study. Table S2. Reagents used for flow cytometry
Genes (15): TLR2 LTB4R ICAM1 CXCR4 TLR4 SELL FUT4 MME CXCR3 CXCR2 CXCR1 CCR1 TLR6 CCR2 FPR1
